Paper: PMC7732848
Gene lists read by software from the paper's tables and supplementary files (Rummagene). Names were converted to human gene symbols, whatever the organism studied; row order is not kept.

Column: 42003_2020_Article_1497.nxml--Implicated_gene
Caption: candidate target gene was supported at six of the investigated loci: DPF3 (at locus **1**)  Six noncoding highly likely causal variants for CRF associations colocalising with a single gene expression signalDPF3SMAD3GLT8D1GAS7MSL1TET2
Genes (6): DPF3, GAS7, GLT8D1, MSL1, SMAD3, TET2

Column: 42003_2020_1497_MOESM3_ESM.xlsx-Supplementary_Data1-Unnamed_13
Caption: Genome-wide association analysis, using N = 76,029 UKBB participants of white-British ancestry, yielded **1**  Supplementary Data
Genes (121): ABCA10, ABCA6, ABCA9, ADAMTS17, ADAMTS18, ADAMTS20, ADAMTS6, ADAMTS8, AFF3, AKAP13, ALCAM, ALDH3A1, ANAPC1, ANPEP, ARID5B, ATF7IP, ATXN1, BBS9, BCKDK, BCL2, BMP4, BRD3OS, C12orf75, C4orf36, CDO1, CERS6, CFAP95, CHST1, CIC, COL24A1, COL26A1, COL5A1, COL6A1, COL6A2, COL6A3, CWC27, CYBRD1, DCN, DPF3, EFEMP1, ETS1, ETS2, EXOC3, EXOSC10, FBN1, FBN2, FNDC3B, FOXA1, FOXO1, FOXP1, GALNT6, GAS7, GLIS3, GLT8D2, GPR158, HABP2, HDAC11, HMGA2, HSD17B7, IBTK, IGF1, INCA1, IQCH, ITGA2, KAZALD1, LCN12, LTBP1, MERTK, MLPH, MXRA7, NDUFAF6, NEDD4, NEURL1, NPHP3, NR1D1, OR5I1, OTOP2, PLEKHA1, PPWD1, PRLH, PRRX1, PTGR3, PTPN13, RAB17, RAB27B, RAPSN, RBMS3, SDCCAG8, SEC24D, SEPTIN8, SEPTIN9, SERTAD2, SFRP1, SGCA, SLC25A15, SLC25A22, SLC25A37, SLC30A10, SLC31A1, SLC38A6, SLC4A11, SMAD3, SMC5, STAG1, STK35, TCF4, TCF7L2, TGFB2, TGIF1, TJP1, TMEM212, TMEM239, TRAM2, TSPAN19, WNT10A, XYLB, ZBTB38, ZC3H11B, ZFYVE1, ZHX3, ZNF469

Column: 42003_2020_1497_MOESM3_ESM.xlsx-Supplementary_Data4-Unnamed_8
Caption: Genome-wide association analysis, using N = 76,029 UKBB participants of white-British ancestry, yielded **1**  Supplementary Data
Genes (1880): A4GNT, AAGAB, AAMP, AANAT, ABCA10, ABCA2, ABCA5, ABCA6, ABCA8, ABCA9, ABCB6, ABCC3, ABCG2, ABHD17B, ABI3, ABITRAM, ABO, ABTB3, ACAA1, ACAD11, ACADSB, ACAN, ACCS, ACCSL, ACHE, ACKR3, ACKR4, ACOT1, ACOT12, ACOT4, ACOXL, ACP2, ACP3, ACSL5, ACSL6, ACTG1, ACTL7B, ACTR2, ACTR5, ACVR1B, ACVR2B, ADAM2, ADAMTS15, ADAMTS17, ADAMTS18, ADAMTS19, ADAMTS20, ADAMTS6, ADAMTS8, ADAMTSL2, ADARB1, ADAT1, ADGRA2, ADO, ADSS2, AFF1, AFF3, AFMID, AFTPH, AGBL2, AGFG1, AGGF1, AGTRAP, AHRR, AIM2, AJM1, AK3, AKAP10, AKAP11, AKAP13, AKT3, ALAD, ALCAM, ALDH1A3, ALDH1L2, ALDH3A1, ALDH3A2, ALDOA, ALOX5AP, ALPK3, ALPL, ALX4, ALYREF, AMBP, AMBRA1, AMOTL2, AMZ2, ANAPC1, ANAPC11, ANAPC13, ANAPC2, ANGPTL7, ANKDD1B, ANKFY1, ANKRD31, ANKRD34B, ANKRD55, ANKZF1, ANO6, ANO9, ANP32A, ANPEP, ANXA1, ANXA2R, AP1S1, AP2A2, AP3S1, AP3S2, APBA1, APLNR, APLP2, APPL2, AQP2, AQP5, ARFGAP2, ARG1, ARHGAP1, ARHGAP10, ARHGAP15, ARHGAP20, ARHGAP21, ARHGAP24, ARHGDIA, ARHGDIB, ARID5B, ARL14EPL, ARL15, ARL16, ARL17A, ARL17B, ARLN, ARMC5, ARMH3, ARMS2, ARPC2, ARRB2, ARRDC1, ARRDC4, ARSB, ARSG, ART4, AS3MT, ASB7, ASCL1, ASGR1, ASGR2, ASPSCR1, ASTE1, ATE1, ATF1, ATF6, ATF7IP, ATG10, ATG12, ATG9A, ATP1B1, ATP1B3, ATP2B1, ATP2C1, ATP5MK, ATP8B1, ATP8B4, ATR, ATRN, ATXN1, AXIN2, B4GALNT4, B4GALT5, BAIAP3, BANP, BBIP1, BBS9, BCAS3, BCKDHB, BCKDK, BCL10, BCL2, BCL2L11, BCL2L12, BCL6B, BCL7C, BCS1L, BEGAIN, BFSP2, BHMT, BHMT2, BIN2, BLOC1S6, BMP4, BMPER, BORCS7, BRD3, BRD3OS, BRIP1, BRWD1, BSPRY, BTBD16, BTG1, BUB1, BUB3, C10orf105, C10orf120, C10orf88, C11orf96, C12orf75, C14orf39, C15orf61, C16orf95, C17orf107, C17orf58, C18orf54, C1QBP, C1QTNF1, C1QTNF4, C1orf116, C1orf226, C1orf52, C1orf74, C20orf141, C21orf58, C2orf15, C4BPA, C4BPB, C4orf36, C4orf51, C6orf120, C8G, C9orf43, C9orf85, CABCOCO1, CACFD1, CACNA1E, CACNA1G, CACNA1I, CALHM1, CALHM2, CALHM3, CALM3, CALML4, CALR, CAMK1G, CAMTA2, CANT1, CASC3, CASP7, CATSPERE, CBLB, CCDC112, CCDC127, CCDC137, CCDC181, CCDC183, CCDC192, CCDC68, CCER1, CCL20, CCN1, CCN6, CCNA2, CCNE2, CCNI2, CCR2, CCR3, CD151, CD163, CD244, CD247, CD274, CD2BP2, CD300LF, CD34, CD46, CD55, CD79A, CD83, CD8A, CD93, CDC20B, CDC26, CDC27, CDC37L1, CDC42SE2, CDC50B, CDC6, CDH2, CDK1, CDK5R2, CDKN3, CDO1, CDON, CDV3, CELA1, CELF1, CELF2, CEMIP2, CEND1, CENPK, CENPW, CEP152, CEP170, CEP43, CEP55, CEP63, CEP68, CEP72, CER1, CERS3, CERS6, CERT1, CFAP119, CFAP36, CFAP418, CFAP58, CFAP95, CFDP1, CHCHD5, CHD6, CHIC2, CHID1, CHML, CHMP6, CHRNE, CHST1, CHST10, CHST6, CHSY1, CHSY3, CIC, CILK1, CKAP4, CKAP5, CLCA1, CLCA2, CLCA4, CLCN6, CLDN11, CLDN15, CLDN18, CLEC10A, CLEC3A, CLEC4D, CLEC4E, CLEC5A, CLHC1, CLIC3, CLN6, CLP1, CMPK1, CMYA5, CNFN, CNIH1, CNOT9, CNPPD1, CNTF, CNTN1, CNTNAP4, COG6, COL18A1, COL1A1, COL24A1, COL26A1, COL4A3, COL4A4, COL5A1, COL6A1, COL6A2, COL6A3, COPS2, COPS8, COX6A2, COX7C, COXFA4L3, CPNE4, CPVL, CPXM1, CR1, CR1L, CR2, CRACR2B, CRADD, CRAMP1, CRHBP, CRY2, CRYBA2, CSF2, CSNK1D, CSRNP1, CSRNP2, CSTPP1, CTBS, CTDSP1, CTDSPL, CTF1, CTNNBIP1, CTSG, CTXN2, CTXN3, CUL3, CUZD1, CWC27, CXCL16, CXCL17, CXCL5, CXCR1, CYBC1, CYBRD1, CYGB, CYP17A1, CYP19A1, CYP26A1, CYP26C1, CYP27A1, DACT2, DAW1, DAZAP2, DBX2, DCAF17, DCAF4, DCLK2, DCN, DCXR, DDAH1, DDB2, DDHD1, DDR2, DDRGK1, DDX25, DDX43, DDX47, DEAF1, DEDD2, DERA, DGKH, DHFR, DHRS9, DHX33, DHX35, DIMT1, DIP2A, DIP2B, DIPK1B, DIPK1C, DIS3L, DISP3, DLEC1, DLK1, DLL1, DLX1, DLX2, DMBT1, DMGDH, DMP1, DNAAF4, DNAAF9, DNAH17, DNAJC13, DNASE2B, DNER, DNM3, DOCK10, DPF3, DPP7, DPT, DPY19L4, DRAXIN, DSPP, DTNBP1, DTWD1, DUSP6, DUT, DYNAP, DYNC1I2, DYNLRB2, DYNLT2, DYRK1A, EBLN2, ECHDC1, ECHDC2, ECPAS, ECT2, EDF1, EDIL3, EDNRA, EEA1, EFCAB13, EFEMP1, EFHC1, EID1, EID3, EIF1, EIF2D, EIF4A3, EIF4E3, EIF5A2, ELF1, ELOVL4, ELP1, EME1, EMILIN3, EML6, ENDOV, ENKUR, ENO3, ENTPD2, ENTPD4, ENTREP1, EPHA4, EPHB1, EPRS1, EPS8L2, EPYC, ERBB2, ERBIN, ERF, ERFE, ERG, ERMARD, ERP27, ESM1, ESRP1, ESRRG, ETFA, ETS1, ETS2, EXO1, EXOC3, EXOC6, EXOC7, EXOG, EXOSC10, EXOSC9, EXT2, F2, F2R, F2RL2, F5, FAAP100, FADS6, FAM111A, FAM111B, FAM120B, FAM124B, FAM163B, FAM169A, FAM180B, FAM186A, FAM20A, FAM227B, FAM229B, FAM234B, FAM24B, FAM50B, FAM8A1, FASLG, FASTKD5, FBLN2, FBLN7, FBN1, FBN2, FBRS, FBXL13, FBXL19, FBXO2, FBXO31, FBXO44, FBXO6, FBXO9, FBXW5, FCER1A, FDX1, FDXR, FECH, FEM1B, FEM1C, FEV, FFAR4, FGF1, FGF7, FGF9, FGFR2, FH, FHIT, FIGNL2, FIP1L1, FIRRM, FIS1, FKBP15, FLI1, FMO1, FMO2, FMO3, FNBP4, FNDC3A, FNDC3B, FOLH1, FOXA1, FOXO1, FOXP1, FOXRED1, FPR2, FRA10AC1, FREM1, FRY, FSBP, FST, FTCD, FUS, FUT7, FXN, FXYD6, FYN, G0S2, GABARAPL2, GABPB1, GAD2, GALK1, GALK2, GALNT4, GALNT6, GAS7, GAST, GATA2, GATD1, GBP1, GBP2, GBP3, GBP4, GBP5, GBP6, GBP7, GCLC, GCNT4, GDF9, GFM2, GGT6, GHSR, GINS4, GLB1L, GLDN, GLIPR2, GLIS3, GLP2R, GLRX5, GLT8D2, GLTPD2, GLYAT, GLYATL1, GLYATL1B, GLYATL2, GMPR, GNG11, GNLY, GNPDA1, GOLGA6L4, GOLGA7, GOLGA8T, GORAB, GORASP1, GORASP2, GOSR2, GP1BA, GPAM, GPATCH2, GPER1, GPR137C, GPR158, GPR161, GPR162, GPR27, GPR31, GPRC5D, GPX4, GPX8, GRAP, GRIN2B, GRIN2C, GSDMA, GSDMB, GSG1L2, GSK3A, GSTA1, GSTA2, GSTA3, GSTA4, GSTO2, GSX2, GTF2B, GTF3C6, GTSF1, GUCY2C, GXYLT1, GXYLT2, GZMA, GZMK, H2BC12, HABP2, HAPLN1, HARBI1, HBG1, HCFC2, HDAC11, HDAC2, HDAC7, HDC, HDHD3, HEBP1, HECTD2, HENMT1, HERC6, HES6, HEXD, HEXIM2, HGS, HHEX, HIF1A, HLX, HMGA2, HMGCR, HMX2, HMX3, HOMER1, HRAS, HS2ST1, HSD11B1, HSD17B11, HSD17B13, HSD17B7, HSD3B7, HSP90B1, HSPB3, HTRA1, IBSP, IBTK, IDE, IDO1, IDO2, IFITM3, IFT22, IFT54, IGF1, IHH, IKZF5, IL13, IL17A, IL17F, IL1B, IL20RB, IL2RB, IL4, IL40, IL5, ILKAP, INCA1, INIP, INO80E, INPP4A, INPP5E, INSIG1, INSL6, INTS14, INTS8, IPO11, IQCH, IQCM, IQGAP2, IRAK4, IRF1, IRF6, IRGQ, IRS1, ISL1, ISOC1, ITGA1, ITGA11, ITGA2, ITGA2B, ITGA3, ITGA6, ITGAD, ITGAL, ITGAM, ITGAX, ITGB2, ITGB3, ITPA, ITPRIP, JAK1, JAK2, JAM3, JARID2, JMJD1C, JMJD6, JMY, KARS1, KAT8, KATNBL1, KAZALD1, KBTBD2, KBTBD4, KBTBD6, KBTBD7, KCNJ1, KCNJ15, KCNJ16, KCNJ2, KCNJ5, KDM1B, KERA, KIAA1217, KIF11, KIF1C, KIF25, KIF3A, KIFAP3, KIRREL3, KITLG, KLF13, KLF4, KLF9, KLHDC4, KLHL25, KLHL31, KLHL8, KLRF1, KMO, KPNB1, KRT1, KRT23, KRTAP10-1, KY, KYAT3, L3MBTL1, LAMA4, LAMB3, LAMC3, LCA5L, LCN12, LCN15, LCN6, LCN8, LCNL1, LCTL, LEAP2, LEFTY1, LEMD3, LETM2, LETMD1, LGALSL, LGI1, LHFPL6, LIMA1, LIMK2, LINS1, LIPC, LIPE, LIPT1, LMBRD2, LMNA, LMNTD2, LMO4, LMTK1, LNX1, LONRF2, LOXL2, LPAR5, LPIN3, LRP4, LRRC26, LRRC28, LRRC37A, LRRC37A2, LRRC46, LRRC55, LRRC56, LRRC59, LRRC8B, LRRC8C, LRRC8D, LRRFIP1, LRRIQ1, LRRK1, LSM6, LSS, LTBP1, LUM, LVRN, LYG1, LYG2, LYPD2, LYPLAL1, LYRM7, LYSMD4, LZTS2, LZTS3, MAD2L1, MAD2L2, MADD, MAF, MAFB, MAMDC2, MAMDC4, MAN1B1, MAP2K5, MAP2K6, MAPK10, MAPK3, MAPK8IP1, MARCKS, MARCO, MARK1, MAZ, MBD2, MBIP, MCM3, MCM3AP, MCOLN3, MDFIC2, MDK, MDM2, MED11, MED13, MED24, MEGF11, MEGF8, MEIKIN, MEIS1, MEOX1, MEPE, MERTK, MESP1, MESP2, METTL14, METTL18, METTL23, METTL8, MEX3C, MFF, MFSD11, MGAT4A, MGP, MGST1, MICU2, MINAR2, MINK1, MIPOL1, MIS12, MITD1, MITF, MKRN1, MLPH, MNAT1, MNS1, MOCS2, MOGAT3, MON1B, MPDZ, MPEG1, MPO, MPP7, MPZL1, MROH9, MRPL12, MRPL27, MRPL3, MRPL30, MRPL38, MRPL41, MRPL42, MRPL43, MRPL46, MRPS11, MRPS31, MRPS7, MS4A3, MSL1, MSL2, MSRB3, MTCH2, MTCL3, MTERF3, MTHFR, MTOR, MTRF1, MTX3, MUC17, MUC19, MUC3A, MUC6, MXRA7, MYBPC3, MYD88, MYEF2, MYEOV, MYH1, MYH13, MYH2, MYH3, MYH4, MYH8, MYL11, MYL12A, MYL12B, MYL4, MYL9, MYMK, MYO15B, MYOC, MYOF, MYOZ2, NAA16, NACA2, NADK2, NARS1, NAT16, NCAM1, NCEH1, NCK1, NCOA7, NDFIP1, NDFIP2, NDRG2, NDST2, NDST3, NDUFAF6, NDUFAF8, NDUFS3, NDUFS4, NEDD4, NEFL, NEK11, NELFB, NELL2, NEURL1, NFIB, NFYB, NHEJ1, NHERF1, NHLRC1, NHLRC3, NINJ2, NIPBL, NKX2-1, NKX2-8, NKX3-1, NLN, NLRP1, NMB, NME7, NOPCHAP1, NOS1AP, NOSTRIN, NOTUM, NOXA1, NPDC1, NPHP3, NPLOC4, NR1D1, NR1H3, NR3C2, NRAP, NRBF2, NRG1, NRGN, NSA2, NSF, NSFL1C, NSMCE3, NT5C2, NT5DC3, NT5DC4, NT5E, NTMT2, NTRK3, NUAK1, NUDT4, NUDT7, NUDT9, NUMB, NUP160, NUP210, NUP37, NUP88, NYAP2, OAT, ODF2L, OGFOD3, OLFML2B, OR10AG1, OR10Q1, OR1S1, OR1S2, OR4A16, OR4B1, OR4C12, OR4C13, OR4C3, OR4C5, OR4F15, OR4F6, OR4S1, OR4X1, OR4X2, OR5AK2, OR5AL1, OR5AP2, OR5AR1, OR5AS1, OR5D14, OR5D18, OR5D3, OR5F1, OR5I1, OR5J2, OR5L1, OR5L2, OR5M1, OR5M10, OR5M11, OR5M3, OR5M8, OR5M9, OR5T1, OR5T2, OR5T3, OR5W2, OR8H1, OR8H2, OR8H3, OR8I2, OR8J1, OR8J2, OR8J3, OR8K1, OR8K3, OR8K5, OR8U1, OR8U3, OR9G1, ORAI2, ORAI3, ORMDL3, OTOP2, OTOP3, OTUD1, OTUD4, OXLD1, OXSR1, P3H2, P4HA2, PACSIN3, PAFAH1B3, PAH, PANK2, PAPLN, PAQR5, PAQR8, PARPBP, PARVG, PASK, PAX9, PAXX, PCBP3, PCCB, PCDH12, PCED1A, PCED1B, PCGF6, PCNT, PCOLCE, PDCD11, PDCD2, PDCD4, PDCD6, PDCD7, PDCL3, PDE5A, PDE6C, PDE6G, PDE6H, PDE8A, PDGFRA, PDK1, PDK2, PDLIM4, PDYN, PDZD7, PDZRN3, PDZRN4, PELI1, PELO, PELP1, PFKFB2, PFN1, PGAP3, PGGHG, PGGT1B, PHF10, PHF21A, PHKG2, PHLPP1, PHPT1, PIAS1, PID1, PIDD1, PIEZO1, PIGB, PIGBOS1, PIGC, PIK3R4, PIMREG, PITHD1, PKD2, PKHD1, PKN2, PLBD1, PLCD4, PLCG1, PLD1, PLD2, PLD5, PLEK2, PLEKHA1, PLEKHF2, PLEKHG4, PLEKHG7, PLEKHM1, PLIN1, PLOD3, PLS1, PLXNA2, PNKD, PNLIPRP3, PNPLA2, PNPLA7, PNPT1, POC1B, POC1B-GALNT4, POC5, POFUT2, POLE3, POLI, POLK, POLR1B, POLR2L, POLR3B, POU2AF2, POU2F2, POU4F1, POU6F1, PPHLN1, PPM1K, PPP1R9B, PPP2R3A, PPP4R2, PPP4R3B, PPWD1, PRCD, PRDM10, PRDM11, PRICKLE1, PRKACG, PRKAG3, PRKAR1A, PRKCH, PRKRIP1, PRLH, PRMT2, PRMT9, PROCR, PROK2, PROSER1, PRPF4, PRPSAP1, PRR14, PRR19, PRRC1, PRRC2C, PRRX1, PRSS12, PRSS36, PRSS53, PRSS8, PRTFDC1, PRTG, PRUNE1, PSD4, PSEN1, PSMB1, PSMB6, PSMC3, PSMD3, PSMG1, PSTK, PTAR1, PTDSS1, PTDSS2, PTGDR, PTGDS, PTGR1, PTGR3, PTGS1, PTGS2, PTPMT1, PTPN13, PTPRJ, PTPRN2, PTPRT, PTTG1IP, PUM3, PUS3, PUS7L, PXYLP1, PYGL, PYGO1, QRICH2, QSOX2, QTMAN, RAB11A, RAB17, RAB1A, RAB27A, RAB27B, RAB37, RAB3GAP2, RAB6B, RABAC1, RABEP1, RABL6, RAC3, RAD23B, RAD50, RAD54B, RAF1, RALGAPB, RAMP1, RANBP3L, RANBP9, RAPGEFL1, RAPSN, RARA, RASA2, RASGRP3, RASL11B, RASSF7, RBM20, RBM25, RBM26, RBM44, RBM8A, RBMS3, RBMXL1, RBP4, RCVRN, REELD1, RERG, RESF1, RETREG2, REV1, REV3L, REXO4, RFPL4B, RFX3, RFX7, RGCC, RGPD8, RGS3, RGS6, RGS7BP, RHBDD1, RHOBTB1, RIC8B, RIOX1, RNF14, RNF146, RNF152, RNF157, RNF167, RNF180, RNF182, RNF183, RNF208, RNF25, RNF40, RNH1, ROPN1L, RPA1, RPAIN, RPF2, RPL4, RPLP2, RPRML, RPS23, RPUSD4, RRAS, RRP15, RSAD1, RSL24D1, RSPO3, RTKN2, RTL1, RTL6, RTN1, RTN4, RUNDC3A, RXRA, RYK, S100A12, S100B, S100P, SAMD14, SAMSN1, SAPCD2, SARDH, SCFD2, SCIMP, SCN11A, SCN5A, SCN8A, SCYL3, SDCCAG8, SEC11A, SEC16A, SEC24D, SECISBP2L, SELE, SELENBP1, SELENOF, SELENOS, SELL, SELP, SEMA4B, SEMA4G, SEMA6D, SEPHS2, SEPTIN1, SERINC5, SERPINB8, SERTAD2, SERTAD4, SETD1A, SFR1, SFRP1, SFRP2, SFTPD, SFXN3, SGCA, SGCG, SGK2, SGTB, SH2B2, SH2D1B, SH3BGR, SH3GLB1, SH3PXD2A, SHARPIN, SHC4, SHISAL2B, SHOC1, SHOC2, SHQ1, SHROOM1, SIGIRR, SIRAL1, SIRPB1, SIRPB2, SIRPD, SIRPG, SIRT3, SIRT7, SIX1, SIX4, SIX6, SKOR1, SKP2, SLC10A6, SLC11A1, SLC11A2, SLC12A1, SLC15A4, SLC16A11, SLC16A13, SLC16A6, SLC19A1, SLC19A2, SLC19A3, SLC1A1, SLC1A3, SLC1A4, SLC20A1, SLC22A13, SLC22A4, SLC22A5, SLC23A3, SLC24A1, SLC24A4, SLC24A5, SLC25A10, SLC25A11, SLC25A15, SLC25A21, SLC25A22, SLC25A37, SLC27A2, SLC27A6, SLC2A2, SLC2A6, SLC30A10, SLC31A1, SLC31A2, SLC35C1, SLC35G2, SLC38A10, SLC38A6, SLC39A13, SLC41A2, SLC46A2, SLC47A1, SLC47A2, SLC4A11, SLC4A8, SLC52A1, SLC60A2, SLC6A15, SLC7A5, SLC7A7, SLC9A3, SLX9, SMAD3, SMAD6, SMAGP, SMAP2, SMARCE1, SMC3, SMC5, SMCHD1, SMCO3, SMIM21, SMNDC1, SNAI3, SNAPC1, SNAPC4, SNAPC5, SNRPA1, SNRPB, SNX19, SNX30, SOX14, SOX9, SPAG7, SPARCL1, SPATA17, SPATA20, SPATA46, SPATA6L, SPATC1L, SPC25, SPDYC, SPECC1, SPESP1, SPI1, SPMAP1, SPMIP3, SPNS2, SPOP, SPP1, SPPL2C, SPRED2, SPRY2, SPRY4, SPSB4, SPZ1, SQOR, SRCAP, SREK1IP1, SRM, SRP68, SRPRA, SRPRB, SRRM5, SRSF2, SRSF6, SSTR1, ST14, ST3GAL4, ST6GALNAC1, ST6GALNAC2, ST8SIA3, STAB1, STAB2, STAG1, STARD6, STC1, STH, STING1, STK16, STK35, STK36, STK39, STKLD1, STMND1, STN1, STOML3, STX1B, STX4, STXBP5, SULT1B1, SUMO3, SURF4, SV2C, SYCE1L, SYNE2, SYNGR2, SYNM, SYNPO2, SYT13, SYT16, TAF3, TAF5, TALDO1, TANK, TARS3, TBC1D10B, TBC1D30, TBKBP1, TBP, TBX2, TBX4, TCF4, TCF7L2, TCIM, TCN1, TCP11L2, TDG, TECPR2, TECTB, TEKT1, TENT5A, TENT5C, TEPSIN, TERF2IP, TEX9, TF, TFCP2, TFDP2, TGFB2, TGFBR2, TGIF1, THBS2, THBS4, THNSL1, THRA, TICAM2, TIRAP, TJP1, TJP2, TK1, TLCD3B, TLK1, TM2D3, TM4SF20, TMBIM1, TMC6, TMC8, TMED7, TMED7-TICAM2, TMEM108, TMEM117, TMEM121B, TMEM141, TMEM145, TMEM14A, TMEM167A, TMEM170A, TMEM171, TMEM184C, TMEM210, TMEM212, TMEM220, TMEM239, TMEM245, TMEM252, TMEM26, TMEM263, TMEM43, TMEM45B, TMEM80, TMEM87B, TMEM92, TMPRSS12, TMT1A, TMTC2, TNFSF4, TNIK, TNRC6C, TOLLIP, TOP1, TOP2A, TOPBP1, TP53I11, TP53INP1, TPBG, TPD52L1, TPMT, TPPP3, TPST1, TRAF2, TRAF3IP2, TRAF3IP3, TRAM2, TRAPPC13, TREML1, TRIM23, TRIM36, TRIM51, TRIM51G, TRIM64C, TRMT11, TRMT5, TRPM3, TRPM4, TRUB1, TSGA10, TSHZ1, TSLIG3A, TSPAN10, TSPAN13, TSPAN18, TSPAN19, TSPAN4, TSPOAP1, TST, TTC21A, TTC23, TTC27, TTC29, TTC39B, TTC6, TTC9, TTK, TTL, TTLL4, TTLL7, TUBA1C, TUBA4B, TUBE1, TWF1, TXNDC16, TXNL1, TXNRD1, TYRP1, UAP1, UAP1L1, UBA5, UBALD2, UBAP1L, UBE2F, UBE2G1, UBE2G2, UBE2N, UBE2O, UBE3D, UBIAD1, UBN1, UBOX5, UBR2, UFSP1, UGP2, UGT3A1, UHMK1, ULK2, UNC13C, UQCC6, UQCRB, UQCRQ, USH1G, USH2A, USP37, USP46, USP50, USP53, USP6, USP8, UTP25, VAMP4, VAT1L, VAV2, VCAN, VGF, VIL1, VILL, VIPAS39, VIRMA, VKORC1, VMO1, VMP1, VNN1, VPS16, VPS41, VPS54, VTI1A, VWA8, WARS1, WASHC3, WASHC4, WBP1L, WBP4, WDPCP, WDR11, WDR25, WDR27, WDR31, WDR48, WDR5, WDR7, WDR73, WFIKKN2, WIF1, WIPI1, WNT10A, WNT3, WNT6, WNT9B, WWOX, XCL1, XCL2, XIRP1, XIRP2, XRCC4, XYLB, XYLT2, YAF2, YBEY, YOD1, YPEL5, ZACN, ZBED3, ZBTB18, ZBTB38, ZBTB44, ZC3H11B, ZC3H12C, ZC3H6, ZC3H8, ZCRB1, ZDHHC21, ZDHHC6, ZEB2, ZFAND2B, ZFP3, ZFYVE1, ZHX3, ZMYND15, ZNF142, ZNF18, ZNF227, ZNF232, ZNF326, ZNF365, ZNF407, ZNF408, ZNF462, ZNF469, ZNF48, ZNF526, ZNF576, ZNF594, ZNF629, ZNF644, ZNF646, ZNF668, ZNF688, ZNF689, ZNF768, ZNF771, ZNF785, ZNF843, ZNHIT1, ZNHIT6, ZSCAN2, ZWILCH

Column: 42003_2020_1497_MOESM3_ESM.xlsx-Supplementary_Data9-Unnamed_21
Caption: Genome-wide association analysis, using N = 76,029 UKBB participants of white-British ancestry, yielded **1**  Supplementary Data
Genes (26): ABCA10, ABCA6, ADAMTS17, ADAMTS8, BCL2, CDO1, CFAP95, COL6A1, COL6A3, DPF3, FBN2, FNDC3B, GAS7, GLIS3, IGF1, LTBP1, NISCH, NR1D1, OTOP2, PBRM1, SEPTIN9, SGCA, SMAD3, TCF4, TET2, WNT10A

Column: 42003_2020_1497_MOESM3_ESM.xlsx-Supplementary_Data10-Unnamed_7
Caption: Genome-wide association analysis, using N = 76,029 UKBB participants of white-British ancestry, yielded **1**  Supplementary Data
Genes (5): ABCA6, ADAMTS17, FBN2, GLT8D2, WNT10A
